Paper: PMC7885246
Gene lists read by software from the paper's tables and supplementary files (Rummagene). Names were converted to human gene symbols, whatever the organism studied; row order is not kept.

Column: 12885_2021_7829_MOESM3_ESM.xlsx-Germline_variants-Gene
Caption: (85/112) of patients in our cohort harbored at least one germline alteration (Supplemental Table **3**)  Additional file 3
Genes (71): AMER1 ARID1A ATM ATR BAP1 BLM BRCA1 BRCA2 BRIP1 CDKN2B CREBBP CSF1R CTNNB1 DICER1 EGFR EP300 ERBB2 ERBB3 ERCC2 ERCC4 ERCC5 FANCA FAT1 FAT4 FGFR1 FGFR2 FGFR3 FGFR4 FH FLCN FLT1 FLT3 FLT4 KDM5C KDM6A KDR KIT KMT2A KMT2C KMT2D LRP1B MDC1 MET MLH1 MRE11 MSH6 MTOR MUTYH NBN NFE2L2 PALB2 PARP1 PBRM1 PDGFRB PMS1 POLE PTEN RAD50 RAD51D RAD52 RAD54L RB1 RET SDHD SETD2 STAG2 TERT TP53 TSC1 TSC2 VEGFA

Column: 12885_2021_7829_MOESM2_ESM.xlsx-92_genes-Gene
Caption: matched germline and tumor samples, 100 ng of DNA was sheared with a Covaris E**2**  Additional file 2
Genes (92): AMER1 ARID1A ATM ATR BAP1 BLM BRCA1 BRCA2 BRIP1 CDKN2A CDKN2B CHEK1 CHEK2 CREBBP CSF1R CTNNB1 DICER1 EGFR EP300 ERBB2 ERBB3 ERCC2 ERCC3 ERCC4 ERCC5 FANCA FANCC FAT1 FAT4 FGFR1 FGFR2 FGFR3 FGFR4 FH FLCN FLT1 FLT3 FLT4 HRAS KDM5C KDM6A KDR KIT KMT2A KMT2C KMT2D KRAS LRP1B MDC1 MET MITF MLH1 MRE11 MSH2 MSH6 MTOR MUTYH NBN NFE2L2 NRAS PALB2 PARP1 PBRM1 PDGFRA PDGFRB PIK3CA PMS1 PMS2 POLE PTEN RAD50 RAD51 RAD51B RAD51C RAD51D RAD52 RAD54L RB1 RECQL4 RET SDHB SDHC SDHD SETD2 STAG2 TERT TP53 TSC1 TSC2 VEGFA VHL WT1
